Paper: PMC4058511
Gene lists read by software from the paper's tables and supplementary files (Rummagene). Names were converted to human gene symbols, whatever the organism studied; row order is not kept.

Column: BMRI2014-203601.nxml--Target
Caption: types have been evaluated in preclinical studies (e.g., [9, 18, 22, 35, 36]; see **Table 1**)  Overview of the described preclinical and clinical studies using 89Zr-labeled antibodiesCD147CD20*CD44v6*EGFREGP-1GPC3HER1HER2*IGF-1RMETMN/CA IXPSMAPIGFVEGF*
Genes (7): BSG MET EGFR GPC3 TACSTD2 FOLH1 PIGF
